Gene lists read by software from the paper's tables and supplementary files (Rummagene). Names were converted to human gene symbols, whatever the organism studied; row order is not kept.

Genes (5): EIF2B1, EIF2B2, EIF2B3, EIF2B4, EIF2B5
Column: 12883_2019_Article_1429.nxml--Amino_Acid_Change
Caption: provide an overview of the clinical and genetic features of female adult-onset VWMD (Table **1**)  Clinical and genetic evaluation of the female adult onset VWMD patientsEIF2B4EIF2B2EIF2B5EIF2B3EIF2B1

Paper: PMC6704498
